Paper: PMC7871391
Source: Rummagene, which extracts columns of genes from supplementary tables. Genes are given as human symbols even where the study used another organism, and not in the table's order.

Column: 12931_2021_Article_1638.nxml--Unnamed_0
Caption: maximal inhibitory concentration (IC50) of 40 nM in human recombinant TRPA1 HEK cells using Ca**2**  Analysis of BI01305834 specificity for human TRP-channelsTRPA1TRPV1TRPV3TRPV4TRPC6TRPM8
Genes (6): TRPV1, TRPC6, TRPM8, TRPV3, TRPV4, TRPA1
